Paper: PMC4767448
Source: Rummagene, which extracts columns of genes from supplementary tables. Genes are given as human symbols even where the study used another organism, and not in the table's order.

Column: oncotarget-06-42504-s003.xls-Sheet1-Ensembl_gene_ID; oncotarget-06-42504-s004.xls-Sheet1-Unnamed_0
Caption: on their physical location information on chromosomes, and obtained 132 AD candidate genes (see **Supplementary Table 3**)
Genes (126): ACP4, ADAMTS17, ADGRD1, AMZ1, ANGPTL1, AP3B2, APOC1, APOE, ARFGAP1, ARHGEF3, ASB4, ATF7, ATP5MC2, BIRC7, CA10, CALCOCO1, CAPN1, CASP7, CATSPERH, CCDC158, CCN1, CDCA5, CDH1, CDH3, CDH4, CDKAL1, CHIC2, CHRNA9, CLDN10, CLNK, COL6A5, CORO2A, CPEB2, CSMD2, DDAH1, DGKB, DGLUCY, DRD1, FAM135B, FJX1, FSD2, GNA12, GSX2, GTF3A, HDAC9, HEY2, HSPA13, JADE2, KCND3, KCNIP4, KDM8, KLK1, KLK15, KLK2, KLK3, L3MBTL4, LRP1B, MALRD1, MRPL49, MTIF3, NAALADL1, NECTIN2, NKAIN4, NRAP, NRG3, NXPH1, OBI1, OGDHL, OSBP2, OSBPL5, OSTM1, PAX3, PHF20L1, PHF21B, PKD1L1, PLEKHG6, PLEKHS1, POU4F1, RALGPS2, RBFOX3, RBM47, RPS6KA5, SAR1B, SCNN1A, SEC11C, SERINC5, SH3GL2, SHROOM3, SLC14A2, SLC16A1, SLC38A9, SOBP, SPDYC, SPOCK3, SPZ1, STUM, SYNPR, SYVN1, TACR1, TASOR, TBC1D2, TENM2, TG, TM7SF2, TMEM71, TNFRSF1A, TOMM40, TRIM14, TRIM22, TRIM5, VPS41, VPS51, WASHC1, WDR64, YTHDF1, ZFPL1, ZHX2, ZNF17, ZNF419, ZNF549, ZNF749, ZNF772, ZNF773, ZNF83, ZNHIT2, ZNHIT6

Column: oncotarget-06-42504-s003.xls-Sheet1-Symbol; oncotarget-06-42504-s004.xls-Sheet1-Unnamed_1
Caption: on their physical location information on chromosomes, and obtained 132 AD candidate genes (see **Supplementary Table 3**)
Genes (123): ACP4, ADAMTS17, ADGRD1, AMZ1, ANGPTL1, APOC1, APOE, ARFGAP1, ARHGEF3, ASB4, ATF7, ATP5MC2, BIRC7, CA10, CALCOCO1, CAPN1, CASP7, CATSPERH, CCDC158, CCN1, CDCA5, CDH1, CDH3, CDH4, CDKAL1, CHIC2, CHRNA9, CLDN10, CLNK, COL6A5, CORO2A, CPEB2, CSMD2, DDAH1, DGKB, DGLUCY, DRD1, FAM135B, FJX1, GNA12, GSX2, GTF3A, HDAC9, HEY2, HSPA13, JADE2, KCND3, KCNIP4, KDM8, KLK1, KLK15, KLK2, KLK3, L3MBTL4, LRP1B, MALRD1, MRPL49, MTIF3, NAALADL1, NECTIN2, NKAIN4, NRAP, NRG3, NXPH1, OBI1, OGDHL, OSBP2, OSBPL5, OSTM1, PAX3, PHF20L1, PHF21B, PKD1L1, PLEKHG6, PLEKHS1, POU4F1, RALGPS2, RBFOX3, RBM47, RPS6KA5, SAR1B, SCNN1A, SEC11C, SERINC5, SH3GL2, SHROOM3, SLC14A2, SLC16A1, SLC38A9, SOBP, SPDYC, SPOCK3, SPZ1, STUM, SYNPR, SYVN1, TACR1, TASOR, TBC1D2, TENM2, TG, TM7SF2, TMEM71, TNFRSF1A, TOMM40, TRIM14, TRIM22, TRIM5, VPS41, WASHC1, WDR64, YTHDF1, ZFPL1, ZHX2, ZNF17, ZNF419, ZNF549, ZNF749, ZNF772, ZNF773, ZNF83, ZNHIT2, ZNHIT6

Column: oncotarget-06-42504.nxml--Ensembl_gene_ID; oncotarget-06-42504.nxml--Gene_symbol
Caption: we eliminated these two genes from training set, and performed the prioritization again on 13**2**  The result of prioritization for reliability verificationAPOELRP1BTNFRSF1ACDH1TGDRD1CASP7APOC1BIRC7KLK3
Genes (10): APOC1, APOE, BIRC7, CASP7, CDH1, DRD1, KLK3, LRP1B, TG, TNFRSF1A

Column: oncotarget-06-42504-s001.xls-Sheet1-Ensembl_gene_ID
Caption: a known AD gene. We had collected 36 AD genes as training genes (see **Supplementary Table 1**)
Genes (36): A2M, APBB1, APBB2, APOC1, APOE, APP, BACE1, BCHE, BDNF, BLMH, CHAT, CST3, CTSD, CYP46A1, DLST, GSTO1, HFE, HTR2A, IDE, IL1A, IL1B, LRP1, MAOA, MAPT, MPO, MTHFR, NOS3, OLR1, PAXIP1, PLAU, PON1, PON2, PSEN1, PSEN2, SORL1, TFCP2

Column: oncotarget-06-42504-s001.xls-Sheet1-Symbol
Caption: a known AD gene. We had collected 36 AD genes as training genes (see **Supplementary Table 1**)
Genes (35): A2M, APBB1, APBB2, APOC1, APOE, APP, BACE1, BCHE, BDNF, BLMH, CHAT, CST3, CTSD, CYP46A1, GSTO1, HFE, HTR2A, IDE, IL1A, IL1B, LRP1, MAOA, MAPT, MPO, MTHFR, NOS3, OLR1, PAXIP1, PLAU, PON1, PON2, PSEN1, PSEN2, SORL1, TFCP2
